Paper: PMC11384759
Source: Rummagene, which extracts columns of genes from supplementary tables. Genes are given as human symbols even where the study used another organism, and not in the table's order.

Column: 41398_2024_3067_MOESM1_ESM.docx-5-Network
Genes (5): SYNM, PDLIM5, ERMAP, SLC40A1, TNIP1
